Gene lists read by software from the paper's tables and supplementary files (Rummagene). Names were converted to human gene symbols, whatever the organism studied; row order is not kept.

Genes (9): CD19, CD38, CD4, CD44, CD86, CXCR4, CXCR5, FAS, SDC1
Column: sciadv.adp5539_sm.pdf-1-Marker

Paper: PMC11804919
